Source: Rummagene, which extracts columns of genes from supplementary tables. Genes are given as human symbols even where the study used another organism, and not in the table's order.

Genes (1521): PLIN2, BCAT1, ARF6, TXNDC15, TXLNA, AP1AR, KLHL11, SLC2A3, FAM110D, TMUB2, PRR23A, HNRNPA2B1, POU5F1, LBHD1, CLN8, BAHD1, TET1, GNPNAT1, PDE11A, PCLAF, TGIF2, HNRNPCL4, ARFIP2, CPM, COQ7, TANK, GRAMD1B, ZNF208, PPP4R3A, NOSIP, CSPG5, RNF168, GDF3, NTN4, MTUS2, MARCKSL1, OGFOD2, RPS6KB2, PRAMEF5, TMEM167B, HERC3, NKX2-8, MZF1, H3C10, CITED1, SNAI1, POLD1, LPCAT2, AAMP, NFYB, SLC71A2, RGPD6, ATF6B, RHOXF2, MBD3L5, PMPCA, BROX, PPP1R13L, CHST8, UBAP1L, LRRC37A2, MCL1, CLPB, DDOST, HUWE1, ARB2A, TSSK6, ZNF266, ICAM5, PRAMEF9, SGK3, PRPS1, ANP32A, ZMAT3, GALNT11, GADD45B, POTEM, HNRNPCL1, MEF2A, TIMM50, PRAMEF11, PIK3CB, LAS1L, HSPA14, CCDC12, MBD3L4, PLEKHH3, ATP6V1A, TAF11L7, MFAP3, OSGIN1, MAFF, ASCC1, NAGS, SSX2B, CCNL1, EEF1AKMT3, IGF2BP1, SLC30A5, PIK3R4, DCHS1, SALL1, DDX21, SEMA6B, P2RX5, EIF5A, ATP9B, ALPG, MED9, C16orf96, RGPD3, S100A13, SLC36A2, DBF4B, YPEL2, POTEG, RPL10L, PRAMEF19, TAF13, TCHH, LUZP1, SEPTIN9, NRIP2, MOCS3, SEZ6L2, H1-0, NCAPG2, MZT1, PAX6, SRSF6, RSPH3, RHOT2, UBXN7, ZNG1F, FASTKD5, ZNF20, SYTL1, NOS3, A4GALT, TGFB1I1, BEX3, ISL2, JSRP1, KARS1, KLF10, SAFB2, TMEM41B, MSANTD2, INTS11, WASHC1, QTRT1, ANO6, WDFY2, SPOUT1, ARHGAP12, AP4E1, IPO11, SPRY4, TOR1AIP2, IER5, ZSCAN32, JUN, HCAR3, TCTA, LACC1, L3MBTL1, NONO, TET2, ELMOD2, ITGA5, METTL4, ID1, ARRDC3, RGPD4, GLIS2, GUF1, CCND1, GATC, NANS, ZNF670, ARHGEF33, SMC5, ZNF679, FZD7, MTCL2, ISLR2, LRSAM1, NMT2, HBA2, SHISA7, SLC52A1, SRSF2, PHYHIP, CHTF8, IRX2, PDCD11, CPAP, CFAP20, LYPLA1, TCN2, SBDS, DPPA2, SGK1, EIF4A1, ARMC5, TGFB2, DENR, APP, EMC1, PRAMEF25, FUT3, NUFIP2, CCDC117, RANGAP1, STAP2, HARBI1, ZNF26, NHEJ1, CDC26, ARL4D, PRR19, CLK4, TPM2, HNRNPCL3, POLQ, C8orf33, DDX49, RAD51, LMNA, ZNF493, MED17, ZNF639, DDIAS, EMC7, TMEM107, TEP1, RSRP1, NOP58, DNAH5, UBOX5, RAB9A, SMIM10L1, MBD3, CYB561, LHB, TPST1, CHST2, GEMIN4, DNMT3L, PPFIA3, KHDC1, NKPD1, SLX4, SPAG17, H2AZ2, NECTIN4, GET3, LTB4R, ATAT1, TPD52L2, MANEAL, HOXB9, SNF8, SMG5, CRIPT, BCL2L11, SEC31B, FAM162B, RAF1, WNT11, C1orf216, TMEM126B, LDHB, SMIM14, MRPL27, HBA1, HNRNPH1, FOXE3, PLBD1, VCPKMT, MBLAC2, NLRP8, PRAMEF33, GOLGB1, SYNGR2, SMCHD1, ANKHD1-EIF4EBP3, ZDHHC11, KCNIP2, TCEAL9, ZNF273, PIANP, SSX4B, OAZ2, DIS3, SHOX, CDC42, ITSN1, ANKRD13C, TMED7, APAF1, EEF2, FOXD2, DISP2, HNRNPK, TFAM, FAM151A, PIP4K2C, TRA2A, TOR1A, FAM135A, PPM1N, ARFGAP1, ZNF473, ZIM3, PDIA3, SPESP1, VANGL2, NUPR1, PPTC7, DBNDD2, MARS2, LURAP1, MINDY4B, REEP5, SAFB, SLX4IP, CARD11, HMX3, THEMIS2, GRWD1, USP38, CSTF2T, DPH3, PLEKHG4, STC2, HDAC2, VCX3A, PLXNB1, EIF3G, PTPRJ, IRF4, AGBL2, BRMS1L, ING4, JKAMP, ZFP37, SUPT16H, SEC14L2, ACAD10, MYLK3, ZFP36L2, TSEN54, SNRNP35, LSG1, CREM, LPAR2, MISFA, SEC22B, SLC2A14, CCDC157, NFKBIZ, WDR3, ABT1, NCCRP1, CIAO3, P3H3, CGB2, CFAP70, INPP5B, GDF11, AKT1S1, LUC7L2, KDM4E, OVCH1, CHORDC1, CEMP1, PLS3, MUC5B, OSGEP, TPRKB, TPST2, SOAT1, WDR47, RBSN, AP2S1, SLC5A5, RNF11, MAX, PARD6B, SFXN1, ZNF681, EN1, SOCS4, RECQL, ARL17A, NXPE3, ROPN1L, SHH, C1orf52, PQBP1, TFIP11, LIFR, SULT1A3, WSB1, ACHE, MAGEA2, OTOG, MFSD11, FUT4, MLF2, NSMAF, IFT80, RFPL2, ZNF98, IBA57, PCDHGA10, SBK3, RAB11FIP1, MTCL1, MAD2L1BP, STAT6, POLR3K, C3, DAB2, CCDC85A, NUCB1, AMHR2, ZFYVE27, CCDC86, SAR1A, CCR10, FBXO31, TRIM51, TAF7, ZNF451, MKI67, ZNF486, HLA-A, CSAG1, PRAMEF20, EIF5A2, LRRD1, SRSF5, ZNF174, KLF17, DUS3L, BRF1, TRPM2, CLC, GATA6, INSM1, ZNF286A, DRAM1, PADI1, POLR2B, TFAP2A, NELL2, WDR36, TIMM13, MNMIP1, TMPRSS9, UBQLN1, BCL11A, EHD1, ZNF43, RRS1, PSMD4, EPS8L2, TNFSF9, PTGES3L-AARSD1, KBTBD4, SSU72L2, PRAMEF10, SLC60A2, ZNG1A, SPATA13, YME1L1, LIN28A, SDHC, RNGTT, GCSH, CCDC74B, L1TD1, DERPC, ZNF296, SCD, SLC39A9, VMO1, GPR155, NQO2, HAND1, NSD1, C18orf21, PNMA1, ADAMTS1, CERS4, CNKSR3, SOAT2, CNPY4, HBS1L, RBM7, RAB1B, BLVRB, ZNF506, AVPI1, ZNF157, MATR3, PABIR3, GDF15, SYNGR4, HAVCR1, ZNF816, NPHS1, OLR1, ZNF716, PALM, PLK2, TSKS, FTH1, RETSAT, ELAVL3, F12, EMC10, SP8, ZSCAN5B, UAP1L1, MAPK8, GMIP, CDKN2D, ST8SIA5, EFR3B, SURF6, PDK3, RGPD1, RPL7L1, SLC3A2, CCDC85B, UNC13A, H3C3, IRGQ, SPAG4, INTS6, TBX20, RPF2, YOD1, ZNF823, RBMY1B, CLDN6, TMEM92, SENP5, XTBD1, ZNF718, PKIB, CDK5R1, POLN, BBOF1, ZNF394, CD14, SPRTN, ZNF496, WDR81, SCAMP4, H2BC21, SYT2, VCP, DHX37, D2HGDH, H3Y1, NAF1, LDLRAD4, ARL16, PMM2, CBR1, SOX11, GPHRB, C19orf18, PDRG1, BIRC5, ENDOV, GALM, LAMA1, MAP1LC3B, FZD5, CAVIN1, RNF103, TNPO1, EIF4A3, SPCS3, PTPN22, MAGEB2, KLHL21, EXOSC4, KDM4F, EBNA1BP2, H2AC19, ZBED5, FUS, KPNA1, TSR1, AVIL, GNAL, EGR4, SEC61A1, BAG4, BCORL1, FRMD8, WFIKKN1, SACK1D, NECTIN2, KLF9, RAB6A, RTBDN, TCEANC2, ARHGEF11, TNNC2, PLAAT5, RAB36, PDE4C, RNF7, SLC6A3, DNHD1, NPIPB13, ABHD11, SLC39A13, TSFM, FN3K, ARSA, E2F6, POTEF, SCAND1, ZNF791, COX6B2, SLC38A2, BTAF1, ETV3, IFRD1, MPLKIP, EED, TUT1, E4F1, PRAMEF8, PSPH, TCIRG1, RPS4Y1, ANKRD12, DEF6, KRAS, KDM5B, FBXL18, RNF222, CBR4, SMAP2, RFPL4AL1, TBL3, NCBP2AS2, CPHXL, KPTN, ZNF668, CAB39L, PRR3, PCNT, PTK7, WDR46, METTL2B, POTEH, MRPL57, SUMF2, PRAMEF18, TRA2B, NDUFB11, RFPL4A, ZNF551, WDR77, DHODH, TOP2B, CENPF, BZW2, ACER2, ALKBH8, GAR1, CENPT, SERTAD1, WNT10B, ANKRD62, PWWP2A, ZNF397, VAPA, CEBPZ, PRPF39, RHNO1, LRRC57, PSPC1, ZNF268, TRIP10, ANKHD1, PDE3A, MED31, C17orf100, MRM3, SLC23A1, LGR4, KHDC1L, KLK11, BMP4, PRAMEF1, NTMT1, GIPR, HLA-B, EXOC8, CHMP6, ZNF568, RBM28, SDC4, OGFOD3, MYC, LRRC23, ATN1, ZNF724, HLA-C, C9orf85, GATD1, KIF13A, NOL4L, CWF19L1, SPMAP2, SGSM3, C11orf98, ZNF664, WDR31, UTP15, NUTM2G, ZNF611, HPS6, TMED1, UTP25, ST20-MTHFS, TRIM7, PRR23B, NGFR, TP53RK, ELOB, HAP1, BEX4, RPRD1B, SHPK, NDUFAF7, NOTCH2, BEST1, HNRNPA3, EWSR1, PLVAP, RND1, METTL2A, CERS5, DBR1, HDHD3, H1-5, HS2ST1, MRPS17, DTYMK, FAM32A, ABHD15, SPTBN4, TFPT, NPR3, TSPYL6, HOXC10, FASTKD4, HEATR3, DHRS3, FGFR4, CCDC142, A1BG, RAB13, H2AZ1, TOR1B, ZFP90, RNASEH2A, NFIX, POLE3, POLRMT, ZNF576, NPIPB3, TMEM263, GPC3, BIK, CEP85L, H2AC16, TMX1, LOC102724594, CLCF1, IFI30, OVOL1, NFE2L3, SCAF4, DEF8, PDE12, ATF3, UBTD1, HNRNPL, MAST1, ROCK2, ZNF853, NOL9, PRAMEF6, COX19, PRELID1, PNPLA2, BCOR, EXOSC5, YRDC, TMEM134, ALDOC, MGAT1, BBC3, PGGHG, DLX1, DSEL, LAD1, TRIM56, HNRNPH2, S100A16, TMED7-TICAM2, UBXN1, UBXN2A, ZNG1E, AFMID, TMED5, TBC1D17, PDLIM7, POLG2, ZNF735, CDC23, PURB, GASK1B, SZT2, RPP25, CYB561A3, KIF5C, EIF1AD, GON7, RP2, LRRC41, LRPPRC, GMFB, RNF43, ZNF728, B4GALNT1, PPP1R18, ZNF92, CEP72, YJU2, FCGRT, AXL, WDHD1, KLF3, SHQ1, PPP1R15A, ETFBKMT, KLK10, PI4K2A, PHOSPHO1, GPSM3, BTG3, PCDH19, RBM14, STOM, AK7, SDHD, ATG9A, PSAP, FYTTD1, VCX3B, TMEM208, FUT2, JCAD, ICOSLG, PRAMEF4, RBM5, CACNG6, KCTD6, MRS2, USP1, NPIPB4, SKOR2, GATD3, YAF2, EFS, GLRX3, SUPT6H, C21orf58, EPHX4, SERTAD3, CDKN2AIP, HMGCS1, DIPK2A, MLXIPL, GTPBP3, HBEGF, ENC1, TRPM6, KCNJ14, TM2D2, SLC9A8, PIM1, BTLA, TEAD1, ZNF621, EXTL2, SLC35F2, JDP2, GFOD2, C1D, TNFRSF25, ZNF124, TSPAN13, TAF15, KNL1, USPL1, ZNF596, NELFE, EID1, ZNF316, TAPBP, HAUS5, CCDC110, WDR74, PTAR1, LAMB2, HLA-E, BMI1, TMEM150B, NRBF2, ARL6IP6, DPYSL2, C8orf58, LASP1, SPHK1, NDOR1, GTF2IRD2, RGPD8, TRIAP1, SEPTIN12, LMTK2, ZFHX4, WDR73, COMP, PHLDA2, KLF4, GALNTL6, UMAD1, F11R, MRPS30, U2AF1, TNFRSF12A, ASB7, EXOSC2, KRTAP10-6, TRAPPC2B, LRWD1, MTA2, SRCIN1, TZMP1, UBE4B, LINS1, C1QBP, PPP1R3B, FDX2, PHYKPL, ZNF75A, ACOT11, FBN1, RANBP3, DHX9, MTPN, SMIM5, CBFA2T2, NANOG, ALG5, ZNF408, TAFA3, JRKL, SAMD8, RBP7, TRAPPC4, ATG12, FBL, RFK, CBS, CCDC47, GADD45A, VWA1, HTATSF1, PPP1R12B, DIP2A, UBTFL1, SRA1, RPGRIP1, MBD3L3, IMP4, NPBWR1, YIPF4, MRPL49, ZNF417, PHAX, FOXN2, VAMP1, DYRK1B, APC2, GRB2, EMP3, IRX3, ZNF141, SLC16A9, HAGHL, CACYBP, SCO1, MBD3L2, SFT2D2, NOXO1, ZNF844, HS3ST6, RBM8A, PSMD13, FOSL1, SHANK1, CBX3, ZNF66, H2AC8, NOL11, GNAO1, GOLIM4, DPM2, GPHRA, ZNF729, PFAS, CD46, DDX3Y, B4GALNT2, ZNF669, FAM43B, IMP3, GTF2E2, H2AC13, TRMU, BTN1A1, DPH7, FSD2, TRIML2, PNO1, CNEP1R1, TMEM200C, CRX, KDELR1, GART, REV3L, MICU1, SMU1, CES2, ACTR1A, LPCAT3, PYCARD, H4C8, CTNNA2, CUL4A, EMC4, DHRS7, EPS8L1, POLDIP3, TTC27, NPIPB12, WDR55, GABARAPL1, CMSS1, MIEF2, DUSP4, ANKRD52, NOM1, ZNF223, UGGT1, PIH1D1, HDHD5, H2AC11, SRP14, ZNF70, HAUS2, ZNF829, TOLLIP, LAMP3, SLC30A1, MRM1, DDIT3, FAM3C, SIRT1, LUC7L, LEUTX, CNBD2, SSX1, HES2, PRAMEF14, MADCAM1, MEX3B, OAZ1, DDX17, FLRT2, ZNF311, MYCL, RUMY2, OGT, FAM234A, CCDC124, ATG101, CD164L2, CHTOP, SRRM5, PPM1D, ANP32B, ETNK1, PPP1R14A, PYURF, DOK4, SPATC1L, HNRNPA0, HNF4A, SDHAF1, BMP8A, FBXL12, SRSF3, PALM3, SPATA33, GFAP, TRIM75, GGPS1, IFNGR1, CRCP, PROCR, PRAMEF26, COA6, SGPP1, UQCC3, ORC2, HACD3, TBCE, CCDC116, TIPE1, ATP6V0A1, CSKMT, C11orf71, CHMP1B, ARGLU1, SCN1B, HDHD2, MBD3L2B, LMAN2L, FMC1-LUC7L2, INSM2, UBA2, ATP1B3, TRIM60, ZNF326, PUF60, PILRB, NAP1L5, KBTBD6, SKIC2, EEF1AKMT4-ECE2, AKAP8, DPPA4, ZNF730, RIPOR1, F2RL1, L3MBTL2, SLC68A1, CKMT1B, TAF11L8, PRAMEF7, PRR20G, TENT5A, TINCR, HAUS3, ENO2, TOMM40, APTX, POLR2L, TRMT1, RFC3, BRMS1, EXOSC6, MSTO1, STXBP5L, SH3BGRL3, PTP4A1, HNRNPCL2, PCDH10, ZNF721, BZW1, KCNB1, MEGF8, RIT1, SSU72L4, COL11A2, PANX2, CYCS, ZNF682, CCDC17, SEMA6A, MMADHC, TUBB, GCK, MUC12, HEY1, OTX1, ZNF260, HERC6, LDOC1, PRSS23, H2AC6, ZNF578, ETF1, RAB34, CIITA, EML2, ATP10A, SLC38A12, ELL3, GNG3, ZNF783, REXO5, EEF1AKMT2, SUPT4H1, KCND1, N4BP3, TRNAU1AP, UQCC4, GNL1, MAGEA4, BFSP1, MXD3, VWA7, MMP24OS, CIDEB, TGIF1, ST3GAL2, H2BC9, PRNP, BSG, SEC23A, SLC25A36, CLASP1, CYB5R1, RBM42, NRDC, BOLA2-SMG1P6, DLEU7, INSR, BORCS6, IRS2, VPS11, TPPP3, ZNF7, ZNG1B, IL17D, MRPL12, KITLG, RITA1, ZNF23, SLC29A4, SERTAD2, SDR39U1, LBH, DCAF16, FOXD1, RGPD2, IMPDH1, H3C1, TSPAN31, FAM234B, MBTD1, CCKBR, SLC16A6, HUS1B, HNRNPM, ZNHIT2, COPE, KPNA4, H2AC18, PIERCE2, RGPD5, STAM, BAIAP3, AP5B1, NPIPB5, SRCAP, AP1S1, PRR11, CBX6, NUCLEOLIN, ARRDC2, PGAM4, BNIP2, CXADR, NCBP2, ZDHHC11B, ZNF605, NR4A2, PFKL, CFAP57, HARS2, UBE4A, H1-2, PLA2G12A, PRAMEF15, REST, EEF1AKMT4, TIMM17A, SSX2, BLOC1S6, ARGFX, MAGI3, TMSB10, C4orf46, SLC7A5, DLST, TPRX1, DDX39A, TRIM72, DNAJB14, DPF3, NOCT, WEE1, BMS1, ZNF430, DNAJC25, TRIM51G, MACF1, ZNF891, HSPA12B, DUSP12, UFSP1, ATG3, PRRG4, NPIPB15, NABP1, C2orf68, RTN2, PIGG, SEMA4C, CRIM1, KHDC4, ZNF431, TAS1R1, RHOD, RABEP2, TFB2M, CHP1, LRP1, PRAMEF17, ATOSB, CPT1C, ZBTB47, UBP1, AP1S2, AKAP12, ACBD5, PRKDC, ZNF91, ZNF79, MVB12A, ADM, TNS3, ELP6, ARID3C, B2M, KIFC1, MMP19, FSCN1, C3orf62, DDAH2, TUBA3E, ARHGEF17, ERBB3, NR1D2, FZD8, MOAP1, PCDHA10, YY1, C20orf96, RAB43, AAGAB, TERF2IP, SPTY2D1, ALAD, MAP1B, TIGAR, IST1, ZNF675, DYNC1H1, BATF2, CLDN15, SPPL2B, RUBCNL, GINS4, MSRB1, NDRG3, SNRPA1, RRP1B, BTG1, H4C15, QNG1, LDHA, MASP2, TBX3, BOLA1, ATP23, TLE5, PC, WDR33, MDM2, NQO1, AGAP6, KIF19, FAM219B, SPHK2, RFPL1, MROH6, AMDHD2, JMJD4, SLC39A3, BECN2, ARPC3, IFRD2, FZD9, C1S, ATG9B, PRAMEF2, RYR1, ZNF608, NEFL, LRAT, ARSK, LRRC37A, TSTD3P, PRX, FMR1NB, GJA1, CHMP1A, PRAMEF27, OPA3, PMAIP1, JAK3, ZNHIT6, ATP5IF1, LTO1, SLC34A2, S100A11, TSPYL4, GANAB, LRPAP1, ALDH6A1, ZNF280A, USF1, BCL7C, SNUPN, TRMT10A, CKMT1A, ISCA1, AARSD1, PRR23C, VEPH1, TRMT61A, TOMM22, HOOK1, CHRNA10, ZNF487, RAB24, ALPP, GGN, ISG20L2, UACA, HERC5, MED4, H2BC15, CHMP2A, PCOLCE, PKM, CDC42EP2, SULT1A4, ARL15, COL9A2, STX1A, MRPL41, CD63, CD177, NOP9, TMED9, ASL, PNMA8B, BUD31, STAG2, DUSP1, ABHD5, FBXO44, RBM19, RASA4, ZNF789, CREBZF, STIM1, DDX5, PLEC, ZNF257, PGAM1, ALG2, CPSF6, PRAMEF12, SSX4, YWHAG, ZGPAT, ACTR6, PTGER3, NANOGNB
Column: pbio.3001682.s004.xlsx-deseq_typeIvs4C_up-Unnamed_1
Caption: **S4 Data**  All differentially regulated genes/TEs identified in this study.(XLSX)  Click here for additional data file

Genes (1118): DUSP22, COX4I1, AKT3, GTF2H2C, NDUFB8, SCARA5, COPS9, MRPL10, HAGH, SPATA6L, MAP2K2, SPCS1, UBLCP1, EIF2A, ARHGDIA, YIF1A, RANGRF, RPL24, RPLP2, TEDC1, EXOSC8, ATP13A3, NCOA7, BRI3, PSMB3, DONSON, SLC1A6, PPP2R3B, GGH, STX4, MRPS18C, ZFYVE21, IQCJ-SCHIP1, LPCAT4, TEN1, FBXO11, ZC3H6, DPY30, UQCC2, ACBD3, TBC1D9, AIP, C20orf144, POLR1E, CENPK, RASA1, CSRNP2, PRELID3B, DNAI7, GRHPR, CPXM2, PABIR2, SDAD1, CENPW, ZFPL1, GNB2, TRIOBP, ZC3H15, HYLS1, TGS1, MRPL40, NUPR2, CHSY1, BCLAF3, SNRPD1, SEC61G, MRPS24, SNRNP70, SRFBP1, HACL1, DDX1, MYL12B, SLC26A6, TMEM11, SALL2, ITGB3BP, OTOGL, SMIM20, DYNLT1, LSM5, FAM117A, TCEA2, SNX24, H2AC7, GTF2H2, ATP5MC2, COX6A1, FAM90A26, MPC1, KBTBD2, GNAI2, HMGN1, NEBL, MYOCOS, C1orf122, PMPCB, TMEM51, TLCD4-RWDD3, GPR39, ATG10, TIMM9, CAPN13, MALRD1, SSB, CYSTM1, ZMYM2, NME2, SLC16A8, ACTN3, RPL36, USP16, GABRR3, SELENON, POLR1F, THBS4, TESC, ENHO, GMPR2, GALNT18, TIMD4, PHB2, ADGRA3, HOXA4, EML1, WASHC3, FADS3, UBE2T, LIPT1, FAM90A8, PSMA7, RPL35, NSMCE3, GRINA, GTF2B, CDK5, CNN1, COPRS, COX6B1, SP5, RPL26, KIFBP, FBXL14, NME1-NME2, DYNLT4, ESRRA, PNKP, HPF1, MTX1, CDC37L1, ADSL, UBL5, MAP4K1, FAM90A22, MRPL52, ASPSCR1, SEMA4B, H3-3A, APIP, FXYD4, PSMD7, BHLHE23, RTN4R, RFNG, XKR8, AP1M2, CNBD1, MANF, SMCO4, PCNA, GRB7, HSPE1-MOB4, RPL18A, ZNF830, THG1L, CCNI, RPS7, FAM90A17, REXO2, YBX3, TEAD3, TEX30, FAM90A19, CDH24, ZNF571, GMPR, PSTPIP1, PWP1, METTL22, KIN, OOSP4A, CT47A11, JAGN1, RNF31, RPS26, RPL28, SPIRE1, ZNF277, CT47A2, ENKD1, MORN2, RPL7A, PIAS4, PSMD11, RPL13A, NDUFB10, UBE2A, DROSHA, TMEM54, CHRNA5, E2F4, AMBP, AQR, MMUT, CD36, SASH1, RPL41, POLB, AP4B1, OSGEPL1, ARL4A, NTAN1, COX8A, STIMATE, KCNQ1, SRSF12, NSDHL, BCR, LOC102723553, MRPS28, UST, ARL14EP, C2orf76, CTDNEP1, TST, PRR5-ARHGAP8, CT47B1, CFAP298-TCP10L, NACA2, RPL30, WFDC2, BCAS3, C5orf34, QDPR, PSMB5, CKS2, NFKBIE, BAG2, DCPH1, SMYD2, NDUFA11, FAM149B1, RPL36A-HNRNPH2, ENY2, FMO2, SMAP1, IPO13, GPR174, C2CD2L, CNOT11, CYB5A, LOC102724334, SLC25A5, GALNT1, EMP2, MED11, ATP6V1G1, PPP1CC, SF3A2, SAMD3, DAB2IP, WIPI2, HOXD1, HBE1, RAB14, EIF3F, AVEN, MAPKAPK2, ZNRF1, FUT8, MZT2A, H2AX, MDGA2, HHEX, SMIM15, CDC73, MRPS31, SULF2, NUP88, ALAS1, PBX1, FAM90A18, TFAP2B, NXPH4, EPRS1, C10orf95, EIF3K, TMEM216, VPS72, RPS29, DUSP5, NSA2, AKAP7, CTSH, HDDC2, TTF1, PELO, UNCX, SUB1, ZC3H11B, RBMX2, CT47A5, NMNAT3, OVOL2, TMEM147, SUV39H2, RPF1, MBD4, CADPS, UBE2Q1, MACO1, SLC7A11, CXCL14, RPL29, MTA3, RPL35A, RPS2, RPS12, NDUFS4, ANAPC10, CYRIB, FANCL, OR51B5, ZAR1, SIX5, CT47A3, SF3B6, NAA20, TOMM5, TMEM140, RSPH10B, CENPA, URGCP-MRPS24, CCDC25, ARHGAP8, ASPNAT, OXA1L, KMT2B, ABHD1, MEX3D, PPP1R35, LCA5, DYNC2LI1, PTRH2, H3-5, CCDC92, TMEM256, TIAL1, SASS6, IRF2BP1, TIPRL, NPC1, CSNK1E, POLR2K, TSG101, RBPMS, MIX23, DUS1L, SDHB, SNRPB2, IFT25, TCTN1, SRF, DAD1, TBCB, SMARCD2, SEC61B, MAP3K4, SAMD5, RPS20, TUSC3, GEMIN8, TMEM200A, PPP1R14B, MGST2, KPNA3, TIMM23, GOSR1, PDE7A, MTIF3, LRP3, OR1N1, PFDN5, OOSP2, RPL10, PFDN4, PTDSS2, PDCD5, FNTA, GTSF1, CUTA, UBE2D2, TSPAN15, CDC34, GTF2F2, ZCRB1, MYL5, PHF14, MCTP1, RPL37A, CPSF3, RPS24, DSE, SHD, SOCS1, SMIM19, ADO, AGTPBP1, EOLA1, CENPS-CORT, LRRC1, GHITM, ITPA, C6orf136, PURA, MIS18A, USP28, COQ6, C2orf15, PGBD5, IGFLR1, VRK2, CCNH, PSMG2, CCNB2, SRP19, ETV3L, MRPL11, DLGAP5, MAP2K1, ZNRF3, SPAG16, OR1E2, KPNA2, FER, TMEM106C, VPS26B, ZNF560, TOMM7, NDUFA8, CDH22, SWI5, CADPS2, SPICE1, ZNF575, CREB3, GLB1L, BLOC1S1, RPS21, PSMB4, SELENOT, NECTIN3, DET1, SRBD1, RXYLT1, EEF1A2, PPP3CB, UBALD2, DHX36, UBR3, NACA, NXPH1, ACTR1B, RARA, UCN, LSM7, MT1E, ZCCHC3, TMEM141, POLR2H, SIK3, DGUOK, NOTCH2NLB, RIIAD1, KCMF1, CT47A1, SAMTOR, CERS2, TMEM35B, RXRB, MAP6D1, CAMLG, PSMD1, MRPL15, CXXC4, MAGOH, FBXL22, GNPDA2, IMMP2L, NR2C1, CEP295, PRLHR, RPL22L1, DARS1, CIMIP2A, COPS5, FEZF2, TYW3, ATP1B1, H2AC12, PHYHD1, RPS18, SRSF11, RPL7, OXT, TMEM14C, GRK3, TMEM60, PPIH, MFAP2, H2BC12L, FOXP3, ZDHHC12, PRDM4, POLR2J, GLCCI1, H2AB3, ATG4D, H3C13, CBX8, NSL1, ETHE1, GOLPH3, TOPBP1, HSP90AA1, KIZ, TMEM101, ZNF581, OAZ3, AGTRAP, CD55, GMPPA, RRAGC, LAMTOR3, SOD1, DCAF15, POLR1H, C19orf44, RBX1, RNF181, RGS7, VPS29, CAPZA1, MRPL13, RPS17, PKIG, LOXL3, INTS10, ZBBX, PCDH11Y, NSUN6, LRRC4, TPK1, SENP8, CYLD, RPS13, ARHGAP18, RANBP9, DPPA5, ACAT1, DMKN, LIN7C, FGFR3, COPS2, TGIF2LX, METTL5, RETREG2, NUCKS1, RPL38, PCBP1, GNPTG, IL3RA, LOXHD1, SLC13A3, CENPQ, ZC3H8, PPP1R42, OGFR, CCDC181, GRK2, MAD2L1, FLOT1, ETFA, GPHA2, RPL37, BMF, YARS2, CT47A9, AHCYL2, PAK1IP1, FBXO34, RPL32, TRMT6, RAB5IF, ADAD1, SCRIB, PECR, MRE11, ZNF160, PSMA2, RASGRF1, PRKCI, MRPL36, SPMIP2, PDCD7, GAGE2A, APPL1, KATNA1, ZUP1, TMEM183A, FAM217B, L1CAM, RADIL, ZNF513, TAFAZZIN, CCBE1, SERF1B, DTNBP1, CFAP96, ZFYVE28, CEBPB, PABPC1, MPND, FAM90A7, MAP1LC3B2, NDUFAF4, CCDC174, CDS1, HDGFL2, CUX2, H2BK1, SMIM13, MAPK4, SF3B5, LYSET, BDH2, RBPMS2, GNG5, COX7C, FGF18, PGS1, NCKAP1, ERMARD, MLLT10, SDCCAG8, ELP1, BCAR1, BRIX1, ZNF784, MOB4, PSMA5, RPSA, FAM90A10, DUSP16, ACTR3B, LENG1, ABRAXAS1, SMARCA4, SNAPIN, ATP5ME, TCL1B, GKAP1, OLIG1, TPTEP2-CSNK1E, SAMD1, CENPS, SRXN1, DBI, HSF2BP, ELOVL2, CTAG2, TRAK1, RPL19, RAP2B, GOPC, RPS10, SNX25, MARK4, SLC3A1, C5orf58, CDON, HENMT1, RPL18, KLHDC2, TTC9C, TUBA1A, SYF2, MYLIP, OLFML1, NANOS1, RWDD1, TPT1, MEPCE, MED25, EPHA1, ECI1, CDC25A, ERLEC1, CTRB2, RAD51AP1, SP3, APOO, TSPO, ATP5MG, ZNF395, RPS27A, VRK1, PGAP3, LNX1, METTL25, CDC5L, PRR5, HIGD2A, CCT8, OR8G5, ZNF404, CCNE2, RPL14, TBC1D25, NPC2, HERPUD2, RGS10, ALG13, MCTS1, EMX1, LARP1B, RPS6KA1, CCDC61, RPL21, CDYL, MRPS21, PNCK, UPF1, TFE3, RPS28, IFTAP, ZRSR2, CWC25, H2BC12, GMNN, TUBB3, RPS16, PTK2B, MRPS33, FNDC3A, ATP5F1B, DUS4L, RNPC3, RPL5, SSBP1, UNC13C, PPIG, ANKRD23, PHPT1, RSL24D1, MAZ, RAB23, THAP5, GDPGP1, CHURC1-FNTB, ATP5PO, ORMDL1, UBE2S, CLPTM1L, GEMIN2, ATP5PF, ARID2, RPS15A, POLE4, SFT2D1, CMTM8, ANKRD17, MIXL1, SS18L2, NMRK2, SEC62, MYPOP, CHEK1, DNAJB2, MOSPD3, CSNK2B, CT47A10, CDKAL1, DMRTB1, EBF3, KHDRBS3, MAP4K3, DGAT2, KRR1, SERF1A, CYFIP1, ANO4, PABPC3, SMS, SAYSD1, OOSP1, TMEM248, RNF5, MPP1, FBXL7, HDGFL1, PAGR1, IAH1, PTPN6, LSM3, REV1, CSTB, PEX3, EFCAB7, MT1F, SCCPDH, CLTC, CCM2L, ITGB1BP1, EIF3E, CFAP298, MALSU1, RIMBP3C, OOEP, PTPN3, IP6K2, EOLA2, RPL11, NUP37, NUDT16L1, TUBAL3, RPS6KL1, SNRPE, PLRG1, PSMA3, DCUN1D1, SLC25A6, MSR1, RAB18, TATDN1, COIL, UBA52, WDR26, NGDN, SMIM26, CTAG1B, STIMATE-MUSTN1, ZSWIM7, SNRPF, NME7, CLEC10A, MRPS10, PARP12, SSBP4, SLC35A1, SMDT1, SLC6A5, CCDC146, MSX1, ESRP1, CBX7, AKT1, CNOT2, TP53INP2, PSMA4, NACC2, MRPS18B, STK39, LETMD1, SLC10A3, FHL3, RNF207, ZNF598, MCMBP, NT5DC2, TMEM65, ARMC10, NHSL2, CT47A6, CDA, PAFAH1B3, IGFBP2, FNDC3B, FBH1, ZHX1, BTBD6, GTF2H5, RNF130, LOC122526780, LIN37, MYL12A, AKAP1, FAM90A16, NOL7, MSRA, YDJC, PREP, POT1, DDRGK1, NETO2, PCP2, TMEM138, PGCKA1, SRI, CNRIP1, CT47A12, THOC7, SELENOO, CLPS, C22orf23, HCCS, CZIB, PRMT5, TOMM70, FBXO27, SNAP29, EMILIN3, CCR3, GPR37, UBE2R2, GLRX, GPR137B, COX4I2, AKR1C3, ZMYM3, RPL27A, TRIM33, CCNA2, SCGB3A2, MORF4L1, B3GNT9, NAPG, NR2F2, KAT2A, CD81, RTN4IP1, MEN1, DNAJC9, RPS11, RTRAF, CPED1, U2AF1L4, SCO2, REC114, RPL36A, PSMB6, RBMS1, NDUFA12, CHD6, CYP20A1, NTAQ1, RASGRP1, ACOT4, HSFX3, CFAP58, VCF2, WDR41, EEF1E1, HACD2, SIVA1, RAB4A, BAG3, RPS19, FABP5, WWP1, ZNF222, CIRSR, MRPL32, TRIM77, PLK3, NLRP4, NR1I3, SLC35B1, TXNDC17, MOS, SLC25A28, ZFPM2, PTOV1, PTS, CILK1, SURF1, HAUS8, CISD1, H4C11, RPP21, RAB4B, COX5B, GCH1, FBXW12, NIPSNAP3A, C5, FOXO6, SHISA8, UQCC6, RP9, RCCD1, PABPC1L, RABL6, ACVR1, YBX2, TRMT1L, TWIST1, LTN1, PARP2, NDUFB6, NIFK, ZNF22, COMMD6, RPL39L, CCDC59, MPRIP, MAPK14, FOXI3, RPL9, NKAPD1, MRPL17, RPS15, MAFG, RNF139, PRRG3, CNN3, DNALI1, ZCWPW1, TROAP, VDAC3, CCDC148, RPL39, CEP55, F8A3, RPLP1, GNA11, NDUFA1, RPL8, ATP6V1F, PSMC6, UCMA, CISH, UBE2V2, DDTL, JUND, RPS25, BOD1, IL27RA, EVA1B, PRKAR2B, MT1M, PPP2R5D, CLDND2, COX14, SEC24B, PRKCZ, SLC39A4, MT1X, PCID2, XPO6, MTF2, HERC4, TBCA, PIK3R1, TMEM258, CCZ1, UNC5C, ITM2C, SNURF, FYN, UCHL3, PHTF2, MED19, MTFR2, GNB1, SRM, RPS23, USP53, MIGA1, ST14, RPL27, MAPKAP1, CHKB, RHOG, NFKB2, SCAMP1, DYNC1I2, AHCYL1, COX7A2, UAP1, RPL31, SRPX2, H2AB1, BAIAP2L2, SAP30, ASF1A, TM2D3, PCGF1, ZBED4, C15orf61, KTI12, ZNF143, ESD, ACTG1, FEZ2, HSPE1, PGRMC2, EIF3H, DNAJC21, PANK2, C6orf52, TARS1, HAUS1, SURF2, TMEM129, DNAH10, ARC, CTRB1, AKR1B1
Column: pbio.3001682.s004.xlsx-deseq_typeIvs4C_dn-Type_I_arrested_versus_4C_down-regulated
Caption: **S4 Data**  All differentially regulated genes/TEs identified in this study.(XLSX)  Click here for additional data file

Genes (1108): CPSF3, TMEM141, HAUS8, YARS2, DMRTB1, TOMM7, PPP2R3B, TMEM258, SLC1A6, PHYHD1, SSBP4, SPCS1, MTF2, APPL1, MSR1, CCDC146, IRF2BP1, PAK6, DPPA5, L1CAM, RPF1, METTL22, CLPTM1L, CDS1, CDC73, OVOL2, SMIM26, THAP5, RIIAD1, RPL29, CHEK1, PSMD1, SP3, RPS15, LTN1, BCLAF3, TEDC1, OLFML1, LARP1B, STIMATE-MUSTN1, RPS6KL1, NETO2, FAM149B1, PHF14, GKAP1, EIF3H, PRELID3B, MALSU1, OOSP4A, TMEM216, UBE2Q1, IGFLR1, TMEM129, CCDC61, HERPUD2, CDH24, ACBD3, OR51B5, ZUP1, MALRD1, HAUS1, FLOT1, ATP5ME, RPS19, RPL37, SMIM15, TRAK1, COX8A, ITM2C, MGST2, PPP1R35, GEMIN8, SEMA4B, ZDHHC12, MCMBP, AKR1C3, MAFG, RANGRF, NSMCE3, RNF31, EBF3, CT47A12, RPL35A, RAD51AP1, OXT, TIAL1, RAB23, COX7A2, CCNE2, FOXP3, LNX1, CBX8, RPS28, UST, THOC7, SF3B6, SHISA8, ZBBX, HSP90AA1, GLRX, PRR5-ARHGAP8, ATG10, CISH, SRM, MYLIP, RPL36A-HNRNPH2, DDTL, CSTB, BRI3, CNOT2, GTF2H2, ACTN3, MEN1, PCGF1, RPS13, PURA, EFCAB7, NMNAT3, C20orf144, SELENOO, SNAPIN, GNB1, COX4I2, ACTR3B, LSM5, CLDND2, PRLHR, SLC3A1, ZNRF1, CERS2, CCDC59, PGAP3, LRP3, KRR1, CDON, IAH1, BCAR1, RPL41, POT1, PMPCB, POLR1E, SNRPF, KPNA2, EEF1A2, YBX2, MRPL40, METTL25, DYNLT4, AKT1, CNN3, WIPI2, MDGA2, CADPS2, PREP, ZNRF3, TMEM200A, CHKB, FAM217B, CLEC10A, SYF2, POLR2J, TMEM54, GMPPA, SIK3, ADSL, RPS11, COX4I1, NTAN1, MYL5, TXNDC17, PDCD7, SLC25A5, CENPA, C15orf61, CD81, MRPL11, DYNC1I2, IFTAP, PRKCI, SLC7A11, CENPK, ELP1, MRPS18C, CHSY1, SPICE1, ZAR1, SDCCAG8, HYLS1, KPNA3, RPL36, UBR3, RPL5, NXPH1, CCDC174, ZC3H8, PSMB6, LYSET, CDC37L1, CHURC1-FNTB, TUBB3, LIPT1, DCPH1, BCAS3, TMEM183A, SELENOT, PAK1IP1, ERMARD, CT47A6, ACVR1, RARA, RTRAF, TMEM138, CDA, HDGFL1, CYB5A, GPHA2, UNC13C, CYP20A1, COIL, MFAP2, SRP19, C5, NOL7, MRPL52, NME2, RBX1, DUSP22, F8A1, ZFPL1, SEC62, SCCPDH, MAP4K3, RASGRP1, RPS24, ZCRB1, TRIM33, SNX25, CAMLG, RASGRF1, UCHL3, C2orf76, MED25, TOPBP1, H2AC7, FOXI3, TRIOBP, CCDC92, PGRMC2, CT47A9, UAP1, HHEX, SERF1A, IPO13, PSTPIP1, CTRB2, BMF, KBTBD2, MOSPD3, GPR39, SNX24, OLIG1, BAG3, OSGEPL1, CCDC25, SRPX2, UBE2R2, POLR1F, ATP6V1F, MIX23, RPL27, DAD1, MIGA1, SMCO4, CT47B1, MCTS1, RBMX2, FABP5, RPL36A, GPR174, SNRNP70, H2BC12L, RPL24, PTRH2, NCOA7, PSMD11, TESC, TRMT6, FANCL, MAPK14, RAB18, TMEM35B, PHB2, TWIST1, NIPSNAP3A, ZNF222, LPCAT4, CREB3, NUDT16L1, CYRIB, C2CD2L, FAM90A26, UBE2A, TMEM256, SAYSD1, RPS20, UBE2T, CT47A10, RWDD1, THG1L, FHL3, PRKCZ, NR1I3, TPTEP2-CSNK1E, ZNF784, SLC16A8, DPY30, PSMA4, CIMIP2A, SWI5, DNAJB2, COPRS, DDX1, CYFIP1, PARP12, GOPC, MIS18A, H3C13, PTOV1, ZHX1, KATNA1, YBX3, MAZ, RPL18A, C1orf122, SSBP1, MOS, GCH1, FNDC3A, NDUFB10, RXYLT1, AP1M2, RNF139, PPIH, ELOVL2, RPS18, MRE11, BTBD6, TPT1, LRRC4, UNCX, ZNF277, UQCC2, RPL30, ARID2, DGUOK, PSMB5, C5orf34, PTPN6, MT1F, EIF2A, SLC26A6, DNAJC9, SNRPB2, RADIL, KCNQ1, CDC25A, CBX7, H2AB3, RPS12, AQR, EMILIN3, UQCC6, KAT2A, ARHGAP8, H2AB1, CYLD, DMKN, USP53, H2AC12, PKIG, TEX30, AHCYL2, SIVA1, REXO2, GALNT1, RGS7, NSA2, RSL24D1, RBPMS2, PTK2B, RPS29, DARS1, OR1N1, ZCWPW1, RASA1, MANF, MRPS33, ORMDL1, C5orf58, LIN37, GNG5, UBALD2, RAP2B, ATP5MC2, CDC34, HDGFL2, CLTC, RNF5, CFAP298-TCP10L, PSMA2, RRAGC, FMO2, QDPR, MRPL13, MAP3K4, OOSP2, POLR1H, SEC61G, ATP5F1B, ZNF143, SLC35A1, CLPS, ANKRD23, H4C11, WWP1, SUB1, NACA2, CD55, ZNF513, EMX1, HACL1, UCN, TMEM101, SRSF11, MAP1LC3B2, C6orf52, OGFR, MYPOP, ANAPC10, NACA, MAD2L1, SLC39A4, CFAP96, CDC5L, GLB1L, CTAG1B, SMARCA4, PECR, LCA5, SLC10A3, MED19, STK39, ZNF22, TIMM9, ASF1A, FGF18, RPS15A, DUS1L, ZCCHC3, TM2D3, NOTCH2NLB, RPS10, EEF1E1, ADO, TFE3, KIN, MRPL36, TSG101, NUP37, KHDRBS3, TMEM65, COX6A1, CCDC148, CT47A5, DNAJC21, RTN4IP1, CSNK2B, CENPQ, SEC61B, TUBA1A, C19orf44, RAB5IF, KCMF1, RNPC3, BCR, OAZ3, GOSR1, PWP1, CENPS, TUBAL3, FOXO6, FBXL14, MIXL1, KTI12, CILK1, ESRRA, POLE4, CPED1, GNAI2, CT47A2, FBXL7, SUV39H2, RPL14, PAGR1, NXPH4, IMMP2L, RPL8, SDAD1, PABPC1, MRPS18B, MACO1, MLLT10, UBE2D2, PSMB3, FER, TUSC3, SMIM19, NDUFA8, VRK1, TBCA, CNN1, MRPL32, USP16, SPAG16, NME1-NME2, CSRNP2, SNAP29, GRB7, CHRNA5, MAGOH, AGTPBP1, SIX5, DROSHA, C10orf95, ATP6V1G1, MED11, REC114, CSNK1E, CTSH, MT1X, PARP2, NLRP4, IGFBP2, TATDN1, SPMIP2, IL3RA, SAMD1, NUP88, MRPS21, GTF2H2C, E2F4, RP9, ARC, AKAP1, RPL10, TTF1, SCGB3A2, CCNH, LRRC1, SAMD3, COX7C, ZBED4, GTF2H5, ST14, ATP5MG, SMDT1, FBXO34, MPP1, JAGN1, GAGE2A, PPP3CB, USP28, RTN4R, ZC3H11B, GMNN, RETREG2, WFDC2, ZFYVE28, FADS3, TARS1, SOCS1, CEBPB, MSX1, COPS2, BLOC1S1, H3-3A, NCKAP1, TEN1, CUTA, PPP1CC, TPK1, SMIM13, PIK3R1, TBC1D9, TP53INP2, FBH1, HSPE1, PPP2R5D, FEZF2, UBE2S, ACTG1, THBS4, PCID2, SRXN1, RXRB, LENG1, MSRA, HOXA4, CD36, ATP5PF, NDUFB6, MAP4K1, UBA52, NDUFS4, NT5DC2, RPL9, RNF181, STX4, NSUN6, SMAP1, DET1, RANBP9, VPS29, FNTA, CCNB2, HIGD2A, DNALI1, ENHO, ITGB1BP1, F8A2, GNPTG, RPL19, VCF2, CWC25, DNAI7, MAP6D1, ARHGAP18, PSMC6, RPL21, RPL7A, JUND, TOMM5, PFDN4, MRPS10, RPL13A, PDE7A, HSPE1-MOB4, TMEM248, PHTF2, BAIAP2L2, SCO2, MT1E, YDJC, NSL1, RSPH10B, ATP1B1, MRPS28, IP6K2, POLR2K, LSM3, TMEM140, DNAH10, MPND, RPL7, EPHA1, HSF2BP, MAPK4, ITGB3BP, GDPGP1, RPL28, GRK3, SRF, SNRPD1, RPS21, CAPN13, APIP, SLC6A5, ANO4, EXOSC8, CEP55, NDUFAF4, PRRG3, WASHC3, ATP13A3, HSFX3, RPS25, MORN2, EVA1B, FBXL22, ZMYM2, EOLA2, OR8G5, SRI, RPSA, NPC1, PRKAR2B, HPF1, ZNF575, SERF1B, GHITM, FBXO27, GNA11, TMEM147, ERLEC1, FBXO11, RBPMS, TLCD4-RWDD3, ECI1, RPL38, DGAT2, C6orf136, CDH22, NACC2, WDR41, HCCS, PLK3, PEX3, GRK2, GMPR, PCNA, PCP2, HOXD1, PANK2, MRPL10, NHSL2, IFT25, TROAP, FEZ2, DSE, CCZ1, BOD1, CHD6, CFAP58, AIP, RAB14, APOO, SCRIB, HAGH, UBE2V2, MEPCE, UNC5C, COQ6, RPL22L1, RPL32, MTX1, ZC3H15, KIZ, MTIF3, TMEM14C, CDKAL1, TMEM51, CCNA2, CT47A1, TIPRL, RAB4B, MTFR2, DLGAP5, DAB2IP, VPS72, PLRG1, TBC1D25, GPR137B, SENP8, SMS, NPC2, TRMT1L, GTF2B, SDHB, CT47A3, MT1M, ACTR1B, RIMBP3C, MOB4, RPS6KA1, FNDC3B, CCBE1, TMEM106C, ZNF571, PDCD5, RPS2, TMEM11, TSPO, MYL12A, CCM2L, MPC1, MZT2A, TEAD3, SURF1, U2AF1L4, COPS5, ACAT1, RAB4A, ARL4A, RGS10, NMRK2, NSDHL, ZNF404, YIF1A, HERC4, ANKRD17, SPATA6L, MCTP1, DDRGK1, FXYD4, RPL39L, CT47A11, ARL14EP, HBE1, GEMIN2, MEX3D, SNURF, SP5, CDYL, ALG13, DCUN1D1, NECTIN3, EIF3K, TCTN1, CCR3, TTC9C, TBCB, CUX2, TCL1B, ADGRA3, BAG2, SF3A2, SULF2, TYW3, PABPC1L, COPS9, PIAS4, TIMM23, SLC13A3, GGH, PAFAH1B3, CTDNEP1, PTDSS2, NAA20, H3-5, GTF2F2, SAP30, ESRP1, NUPR2, UCMA, RPL26, ESD, STIMATE, MYOCOS, RPL27A, LETMD1, CAPZA1, PNCK, URGCP-MRPS24, RPS17, CPXM2, RFNG, SRFBP1, RPS23, DYNLT1, XKR8, PSMA3, BHLHE23, CXCL14, FGFR3, EPRS1, SMYD2, LIN7C, IL27RA, CKS2, AVEN, ALAS1, ZNF560, CADPS, RPL35, RPP21, IQCJ-SCHIP1, DONSON, SHD, CMTM8, CNBD1, NKAPD1, KLHDC2, GLCCI1, MARK4, MRPL15, COX5B, PTPN3, GPR37, AGTRAP, RPLP2, SOD1, GRINA, MORF4L1, AP4B1, SMARCD2, RPL39, NDUFB8, RNF207, PABPC3, NTAQ1, MAP2K2, MAP2K1, NGDN, CDK5, GRHPR, RPS16, KMT2B, SCARA5, FBXW12, TSPAN15, VDAC3, PRR5, NIFK, RBMS1, EIF3F, SLC25A28, OOEP, NR2F2, EML1, OOSP1, RPL11, C22orf23, SSB, RABL6, PRDM4, OXA1L, NME7, GNB2, TMEM60, TGS1, MYL12B, ARMC10, POLR2H, DYNC2LI1, ENKD1, ATG4D, GOLPH3, PRMT5, FYN, NEBL, UBLCP1, NDUFA1, PSMB4, ETFA, CCNI, CNOT11, ACOT4, ETV3L, TST, SAMD5, RCCD1, PGCKA1, METTL5, DUSP16, ZNF598, ENY2, RPS26, GNPDA2, SF3B5, TOMM70, B3GNT9, CYSTM1, HMGN1, NDUFA11, VPS26B, AKR1B1, DTNBP1, TFAP2B, CZIB, INTS10, GMPR2, GALNT18, TGIF2LX, MAPKAP1, RHOG, FAM117A, PBX1, NANOS1, ARHGDIA, COX6B1, HDDC2, AKAP7, SPIRE1, PGBD5, VRK2, KIFBP, RPL18, COX14, EOLA1, CCT8, RPLP1, NUCKS1, EIF3E, SURF2, H2AX, SMIM20, BDH2, PPIG, CEP295, SLC25A6, GTSF1, CENPS-CORT, ABRAXAS1, DCAF15, CXXC4, MAPKAPK2, ZC3H6, LOXL3, HACD2, RNF130, PSMA7, MRPL17, CIRSR, C2orf15, LOXHD1, ZRSR2, SEC24B, ZFYVE21, ZMYM3, DHX36, ASPSCR1, MBD4, XPO6, EMP2, SRSF12, ITPA, PELO, AMBP, CTRB1, SASS6, ADAD1, PSMD7, CFAP298, UBL5, MTA3, ASPNAT, FUT8, PSMG2, PHPT1, H2BC12, ZNF581, AHCYL1, MPRIP, CCDC181, ATP5PO, RPS7, ETHE1, SLC35B1, AKT3, SELENON, SFT2D1, NR2C1, TIMD4, ABHD1, ZFPM2, PGS1, OTOGL, CENPW, RPL37A, PCBP1, PABIR2, REV1, TRIM77, NFKBIE, CNRIP1, RPS27A, PSMA5, LSM7, NAPG, DBI, COMMD6, LAMTOR3, MRPS31, NDUFA12, OR1E2, F8A3, TCEA2, NFKB2, POLB, PPP1R14B, ZNF830, MMUT, SS18L2, CTAG2, ZNF160, GABRR3, SNRPE, PFDN5, ZSWIM7, SRBD1, PPP1R42, RPL31, UPF1, HENMT1, SCAMP1, CISD1, PTS, DUS4L, BRIX1, SALL2, PCDH11Y, DUSP5, PNKP, MRPS24, SASH1, WDR26, SAMTOR, ZNF395
Column: pbio.3001682.s004.xlsx-deseq_typeIvs4C_dn-Unnamed_1
Caption: **S4 Data**  All differentially regulated genes/TEs identified in this study.(XLSX)  Click here for additional data file

Paper: PMC9246109 (part 6 of 9)
